Paper: PMC6181788
Source: Rummagene, which extracts columns of genes from supplementary tables. Genes are given as human symbols even where the study used another organism, and not in the table's order.

Column: v1.xml-Table_2-GENE
Genes (10): SV2B ATP6AP2 RUFY3 ANO3 TSPAN3 SCAMP1 TRIM23 NCEH1 PCSK2 RASGRF1
